Paper: PMC12238573
Source: Rummagene, which extracts columns of genes from supplementary tables. Genes are given as human symbols even where the study used another organism, and not in the table's order.

Column: 41467_2025_61216_MOESM1_ESM.pdf-22-F
Genes (9): GTF3A, PRPS1, FASN, HK2, XDH, CAD, JUN, AK2, PRPS2
